Source: Rummagene, which extracts columns of genes from supplementary tables. Genes are given as human symbols even where the study used another organism, and not in the table's order.

Genes (9): TP53 BARD1 SGSH HRAS ARV1 ATM FGFR1 TSC2 MED12
Column: mmc3.xlsx-Sheet1-Unnamed_2

Paper: PMC12881299
